Paper: PMC11191462
Gene lists read by software from the paper's tables and supplementary files (Rummagene). Names were converted to human gene symbols, whatever the organism studied; row order is not kept.

Column: cbm-39-cbm230175.nxml-Table_1-Gene
Genes (8): KLF5 MMP9 SNAI1 SNAI2 TWIST1 VIM ZEB1 ZEB2
